Gene lists read by software from the paper's tables and supplementary files (Rummagene). Names were converted to human gene symbols, whatever the organism studied; row order is not kept.

Genes (8): ADAMTS17 ADAMTSL4 ASPH CBS COL4A5 FBN1 LTBP2 SLC16A12
Column: 40246_2025_Article_729.nxml-Table_1-Gene

Genes (13): ADAMTS17 ADAMTSL4 ASPH CBS CNGB3 COL18A1 COL4A5 COL5A2 FBN1 LTBP2 PTCH1 SLC16A12 SUOX
Column: 40246_2025_729_MOESM1_ESM.docx-0-Gene

Paper: PMC11872324
